Source: Rummagene, which extracts columns of genes from supplementary tables. Genes are given as human symbols even where the study used another organism, and not in the table's order.

Genes (29): AQP4 BDNF CRP F2 F5 F7 GPX1 GRIN2B GRIN3A GRIN3B IL10 IL13 IL6 IL6R KALRN MBL2 MTHFR NOS2 RELN SERPINB2 SERPINE1 SOD2 TLR1 TLR2 TLR4 TRPM7 TTR VIP VIPR2
Column: v1.xml-Table_1-Symbol

Paper: PMC6685763
